Paper: PMC7851621
Gene lists read by software from the paper's tables and supplementary files (Rummagene). Names were converted to human gene symbols, whatever the organism studied; row order is not kept.

Column: etm-21-03-09674.nxml--A_Endometrioid_ovarian_carcinoma
Caption: a different frequency, which conferred heterogeneous reports on the progression of malignant ovarian lesions (**Table IV**)  Frequency of genetic alterations in endometrioid and clear cell ovarian carcinomaGene nameARID1APTENPIK3CATP53BRCA1BRCA2KRASCTNNB1B, Clear cell ovarian carcinoma
Genes (8): ARID1A, KRAS, BRCA2, PTEN, BRCA1, TP53, CTNNB1, PIK3CA
